Paper: PMC11637971
Source: Rummagene, which extracts columns of genes from supplementary tables. Genes are given as human symbols even where the study used another organism, and not in the table's order.

Column: v1.xml--Gene; v1.xml-Table_1-Gene
Genes (15): CD27 IFNG CXCL9 IL2 ITGAE CTLA4 CXCL10 FOXP3 CXCR3 CD28 TGFB1 PRF1 CD3E GZMB IL10
